Paper: PMC12137266
Source: Rummagene, which extracts columns of genes from supplementary tables. Genes are given as human symbols even where the study used another organism, and not in the table's order.

Column: fchem-13-1614462.nxml-TABLE_1-N
Genes (11): BBS9, C12orf57, C2, C3, C4A, C5, C6, C7, C9, PLAC8, SUPT20H
